Gene lists read by software from the paper's tables and supplementary files (Rummagene). Names were converted to human gene symbols, whatever the organism studied; row order is not kept.

Genes (8): FAM193B, FCHSD1, HMGXB3, LPIN3, SHROOM1, ULK3, UPP1, WDR55
Column: mmc2.docx-1-WDR55
Caption: Multimedia component 2

Genes (12): A4GALT, FAM193B, FCHSD1, HARS1, IK, LARP1, REPIN1, SLC35A4, TEPSIN, TMCO6, TRIM41, WDR55
Column: mmc2.docx-1-APBB3
Caption: Multimedia component 2

Genes (13): APBB3, CTNNA1, FAM193B, FCHSD1, NADSYN1, PIDD1, RSKR, SHROOM1, SLC12A9, SLC35A4, TEAD4, TMCO6, TMEM184A
Column: mmc2.docx-1-TRIM41
Caption: Multimedia component 2

Genes (11): APBB3, CATSPERQ, CDC23, FAM193B, FRAT2, HARS2, HMGXB3, OGFOD2, SLC19A1, TRIM41, TRIM52
Column: mmc2.docx-1-NDUFA2
Caption: Multimedia component 2

Genes (12): APBB3, DIAPH1, ETV4, FAM193B, FCHSD1, HARS2, LARP1, LENG8, MGAT4B, PCBD2, TRIM41, UNKL
Column: mmc2.docx-1-SRA1
Caption: Multimedia component 2

Genes (12): ANKHD1, CEMP1, DGKQ, ENGASE, HSPA9, NDUFA2, PILRB, RNF44, TBC1D3B, TRIM41, TRIM52, WDR55
Column: mmc2.docx-1-HARS1
Caption: Multimedia component 2

Genes (12): CAPN15, DNASE1L2, GRK2, HARS2, NDOR1, PILRB, POLR3G, RIC8A, TEPSIN, TMCO6, WDR90, XTBD1
Column: mmc2.docx-1-MIGA2
Caption: Multimedia component 2

Genes (13): AP1G2, CAPN15, CDK5RAP3, DGKQ, DIAPH1, OGFOD2, SAMD10, TRIM52, UIMC1, UTP6, ZFP62, ZFYVE27, ZMAT2
Column: mmc2.docx-1-HARS2
Caption: Multimedia component 2

Genes (13): ANO8, ARHGAP26, BRD8, CAMSAP3, D2HGDH, DBF4B, DELE1, FAM53C, FCHSD1, HIP1R, KAT7, PCNX3, PIGL
Column: mmc2.docx-1-RMND5B
Caption: Multimedia component 2

Genes (13): ANKHD1-EIF4EBP3, ARVCF, CAMLG, CCNO, DMPK, DNHD1, EXD3, FAM156A, FAM193B, HUS1, LARP1, TBC1D9B, TRIM41
Column: mmc2.docx-1-OGFOD2
Caption: Multimedia component 2

Genes (12): ACSL4, CDC42, CLDN22, CNN3, COPZ2, HGSNAT, OSBPL8, PSMD1, RAB23, RNF2, SEPTIN7, SERINC1
Column: mmc2.docx-2-PPP1CB
Caption: Multimedia component 2

Genes (13): ANP32E, BZW1, CAMK2D, CDC5L, COPS8, DR1, FYTTD1, HNRNPLL, MYL3, SEC23A, STX12, TMTC3, WSB2
Column: mmc2.docx-2-CLIC4
Caption: Multimedia component 2

Genes (14): CNOT9, DNAJB4, FYTTD1, GLO1, HIKESHI, INMT, MAGT1, PLEKHA2, QKI, TMEM167B, TPST1, TTC3, TWSG1, UBE2E3
Column: mmc2.docx-2-MTMR2
Caption: Multimedia component 2

Genes (12): CLEC3B, CLIC4, COMMD2, DR1, DYNC1I2, MORF4L1, PALLD, PDK3, PPP3R1, RECQL, RNF103, SEC23A
Column: mmc2.docx-2-SOCS5
Caption: Multimedia component 2

Genes (14): CHMP3, CLEC2B, DHFR2, IMPACT, KPNA3, PRPSAP2, RABGAP1L, RDH11, REPS1, RNF11, SEPTIN7, STON1, VKORC1, ZFP1
Column: mmc2.docx-2-QKI
Caption: Multimedia component 2

Genes (14): CALCRL, CLIC4, CREM, DNAJC8, GAB4, HNRNPLL, MAPK1, P2RY8, PBLD, PEX19, RAB23, SERBP1, VAMP7, WIPF1
Column: mmc2.docx-2-FNDC3B
Caption: Multimedia component 2

Genes (14): ACTR2, ANKMY2, CORO1C, CTHRC1, DSE, FAM167B, GINM1, HNRNPLL, OSBPL8, PIGK, PRSS23, SELENOF, SELENOP, VPS35L
Column: mmc2.docx-2-ARL5B
Caption: Multimedia component 2

Genes (14): CWF19L2, FAABTP, FLNA, FXYD6, GALNT1, GNB1, GNPAT, LIMS1, MFSD1, MLLT11, SDHC, SEMA6C, SPTY2D1, SRRD
Column: mmc2.docx-2-PICALM
Caption: Multimedia component 2

Genes (12): ASH2L, CDC73, ERLEC1, EXT2, NAV3, NCKAP1, RAB32, RANBP9, SEC23A, SGMS2, SLC9A6, TMEM230
Column: mmc2.docx-2-EHBP1
Caption: Multimedia component 2

Genes (14): AP1S2, ATP6V1D, CDC42, COL16A1, CRYAB, FGFBP3, FGL2, FYTTD1, HADHB, LNPK, MLF1, PECAM1, SLC71A1, SNX6
Column: mmc2.docx-2-PAPOLG
Caption: Multimedia component 2

Paper: PMC8760529
